Paper: PMC3269748
Source: Rummagene, which extracts columns of genes from supplementary tables. Genes are given as human symbols even where the study used another organism, and not in the table's order.

Column: ijms-13-01225.nxml--MND_type
Caption: weakness, and spasticity. Recent studies implicate axonal transport defects in the pathogeneses of MNDs (**Table 1**)  Gene mutations in motor neuron diseases (MNDs) affecting axonal transportSOD1ALS2VAPBDCTN1CHMP2BARATL1SPASTKif5A
Genes (6): ALS2, AR, ATL1, KIF5A, SOD1, SPAST

Column: ijms-13-01225.nxml--Gene_symbol
Genes (8): ALS2, AR, ATL1, CHMP2B, DCTN1, SOD1, SPAST, VAPB
